Paper: PMC11263608
Gene lists read by software from the paper's tables and supplementary files (Rummagene). Names were converted to human gene symbols, whatever the organism studied; row order is not kept.

Column: 41598_2024_Article_64057.nxml-Table_2-miR_target_genes
Genes (19): MMP2 EFNA3 E2F1 XIAP STAT3 ZEB2 ESR1 UBQLN1 HSD17B1 ADAMTS7 ROCK2 NUMB HMGB1 ATF4 HDAC1 LRP6 PPP2CA PTEN TP53INP1
